Gene lists read by software from the paper's tables and supplementary files (Rummagene). Names were converted to human gene symbols, whatever the organism studied; row order is not kept.

Genes (8): CDK13 DYRK1A SETBP1 DDX3X KANSL1 FOXP2 KAT6A BRPF1
Column: DMCN-67-953-s001.pdf-0-BRPF1; DMCN-67-953-s001.pdf-0-BRPF1_1

Paper: PMC12134409
